Paper: PMC11535269
Source: Rummagene, which extracts columns of genes from supplementary tables. Genes are given as human symbols even where the study used another organism, and not in the table's order.

Column: 41598_2024_78540_MOESM1_ESM.docx-0-Label
Genes (55): ZNF83, TAF7, ZNF324, PBX2, KLF1, EGR1, TFDP1, TRIM28, CREB3L1, KLF9, JUNB, IRF4, POLR2H, WRNIP1, GTF2A2, PHF8, ZNF24, IFI16, MYNN, BCL11B, RPS5, FOXA3, ZBTB17, GTF2E2, MXD3, IRF2, SUPT5H, ZNF644, HCFC1, SIN3A, KDM5B, SREBF2, MX2, GABPA, IFIT2, ZNF639, DDX20, SAP30, ADAR, SP1, MAZ, SMARCE1, IRF1, ELF3, ZBTB40, SMAD5, SMARCA5, NR4A1, FOXM1, RPL5, HBP1, EED, ELK1, ZFP2, E2F5
